Paper: PMC12415118
Source: Rummagene, which extracts columns of genes from supplementary tables. Genes are given as human symbols even where the study used another organism, and not in the table's order.

Column: ijgm-18-5085.nxml-Table_1-Genes
Genes (6): DDX18, EIF3L, GAPDH, MAK16, THUMPD1, ZNF260

Column: ijgm-18-5085.nxml-Table_2-Exposure
Genes (19): CLNS1A, DDX18, DDX28, DENND4C, EIF3L, LIPT1, MAK16, NR2C1, PDCD7, PREPL, RRP1B, THUMPD1, TMEM243, TMX2, UPF3A, ZFP64, ZNF146, ZNF22, ZNF260
